Source: Rummagene, which extracts columns of genes from supplementary tables. Genes are given as human symbols even where the study used another organism, and not in the table's order.

Genes (5): S100A4, WWTR1, CRTC2, ANO1, GAPDH
Column: 12022_2025_9849_MOESM5_ESM.xlsx-Supplemental_Table_1-Supplemental_Table_1_List_of_primers_used_for_RT-qPCR_analysis

Paper: PMC11845550
